Paper: PMC7057086
Source: Rummagene, which extracts columns of genes from supplementary tables. Genes are given as human symbols even where the study used another organism, and not in the table's order.

Column: MGG3-8-e1105-s001.docx-0-AAAS
Caption: in the panel for captured and targeted next‐generation sequencing can be seen in Table **S1**  Click here for additional data file
Genes (39): ABCA12, ABCA4, ABCB11, ABCD1, ACAD9, ACADL, ACADM, ACADS, ACADSB, ACADVL, ACE, ACOX1, ADA, ADAMTS13, ADAMTS2, ADAMTSL2, AGA, AGL, AGPS, HTT, INVS, IQCB1, IRAK4, ITGA6, ITGB4, IVD, JAK3, KCNJ1, KCNQ1, KCTD7, KRT1, KRT18, KRT8, L1CAM, LAMA2, LAMA3, LAMB2, LAMB3, LAMC2

Column: MGG3-8-e1105-s001.docx-0-AGT
Caption: in the panel for captured and targeted next‐generation sequencing can be seen in Table **S1**  Click here for additional data file
Genes (39): AGTR1, AGXT, AHI1, AIRE, AKR1D1, ALDH3A2, ALDH5A1, ALDOB, ALG1, ALG6, ALMS1, ALOX12B, ALOXE3, ALPL, ALS2, AMACR, AMPD1, AMT, ANTXR2, LARGE1, LBR, LHX3, LIFR, LMNA, LRP2, LRP5, LRPPRC, LRRK2, LYST, LYZ, MAN2B1, MAPK10, MCCC2, MCOLN1, MECP2, MEFV, MFSD8, MGAT2, P3H1

Column: MGG3-8-e1105-s001.docx-0-APOA1
Caption: in the panel for captured and targeted next‐generation sequencing can be seen in Table **S1**  Click here for additional data file
Genes (39): APTX, AR, ARSA, ARSB, ARSL, ARX, ASL, ASPA, ASS1, ATIC, ATM, ATP6V0A2, ATP7A, ATP7B, ATP8B1, ATR, ATRX, AUH, B4GALT1, MKS1, MLC1, MLPH, MMAA, MMAB, MMACHC, MMUT, MOCS1, MOCS2, MOGS, MPI, MPL, MPV17, MPZ, MRPS16, MRPS22, MTHFD1, MTHFR, MTM1, MTTP

Column: MGG3-8-e1105-s001.docx-0-BCKDHA
Caption: in the panel for captured and targeted next‐generation sequencing can be seen in Table **S1**  Click here for additional data file
Genes (37): BCKDHB, BCS1L, BLM, BMPR2, BRCA1, BRCA2, BTD, BTK, CA2, CAPN3, CBS, CD40LG, CD96, CDH23, CDKL5, CEP290, CFP, COQ8A, MUTYH, MVK, MYO5A, MYO7A, MYOT, NAGA, NAGS, NBN, NDP, NEB, NEU1, NEUROG3, NF1, NF2, NHLRC1, NPC1, NPC2, NPHP1, NPHP3

Column: MGG3-8-e1105-s001.docx-0-CFTR
Caption: in the panel for captured and targeted next‐generation sequencing can be seen in Table **S1**  Click here for additional data file
Genes (39): CHM, CHRNA1, CHRNB1, CHRND, CHRNE, CHRNG, CLCN5, CLDN1, CLDN19, CLN3, CLN5, CLN6, CLN8, CLRN1, CNGB3, COL11A2, COL17A1, COL1A1, COL1A2, NPHP4, NPHS1, NR0B1, NTRK1, NUP62, OCRL, OFD1, OPA3, OSTM1, OTC, PAH, PAX6, PC, PCDH15, PDHA1, PDHX, PDP1, PDSS1, PRKN, SNCA

Column: MGG3-8-e1105-s001.docx-0-COL2A1
Caption: in the panel for captured and targeted next‐generation sequencing can be seen in Table **S1**  Click here for additional data file
Genes (38): COL4A3, COL4A4, COL6A1, COL7A1, COQ2, CPS1, CPT1A, CPT2, CRLF1, CRTAP, CSF2RA, CSTB, CTNS, CTSD, CTSK, CYP11A1, CYP17A1, CYP1B1, CYP21A2, PDSS2, PEX7, PHEX, PHYH, PKD1, PKD2, PKHD1, PKLR, PLA2G6, PLCE1, PLEKHG5, PLG, PLOD1, PLP1, PMM2, PMP22, PNPO, POLG, POMGNT1

Column: MGG3-8-e1105-s001.docx-0-CYP27A1
Caption: in the panel for captured and targeted next‐generation sequencing can be seen in Table **S1**  Click here for additional data file
Genes (39): CYP27B1, CYP4F22, D2HGDH, DBT, DCLRE1C, DCX, DDB2, DDC, DGUOK, DHCR24, DHCR7, DKC1, DLD, DLL3, DMD, DMP1, DNAJC19, DNMT3B, DOK7, POMT1, POMT2, POR, POU1F1, PPT1, PQBP1, PREPL, PRKAG2, PRKAR1A, PROC, PROP1, PRPS1, PRX, PSAP, PSAT1, PTGDR, PTH1R, RAB23, RAB27A, RAB3GAP1

Column: MGG3-8-e1105-s001.docx-0-DOLK
Caption: in the panel for captured and targeted next‐generation sequencing can be seen in Table **S1**  Click here for additional data file
Genes (38): DPAGT1, DPM1, DPYD, DSP, DYSF, EDA, EDN3, EDNRB, EFEMP2, EGR2, EIF2AK3, ELN, EMD, ENPP1, EPM2A, ERBB3, ERCC2, ERCC3, ERCC4, RAB3GAP2, RAG1, RAG2, RAPSN, RELN, REN, RET, RPGRIP1L, RS1, SACS, SBDS, SC5D, SCNN1A, SCNN1B, SCNN1G, SCO2, SELENON, SERPINA1, SFTPA1

Column: MGG3-8-e1105-s001.docx-0-ERCC5
Caption: in the panel for captured and targeted next‐generation sequencing can be seen in Table **S1**  Click here for additional data file
Genes (39): ERCC6, ERCC8, ESCO2, ETFA, ETFB, ETFDH, ETHE1, F11, F5, F8, F9, FAH, FAM20C, FANCB, FBLN5, FBN1, FGA, FGB, HYCC1, SFTPB, SFTPC, SGCA, SGCB, SGCD, SGCG, SGSH, SH2D1A, SIL1, SLC12A1, SLC12A6, SLC16A2, SLC17A5, SLC25A15, SLC25A22, SLC26A2, SLC26A4, SLC34A2, SLC35A1, SLC35C1

Column: MGG3-8-e1105-s001.docx-0-FGD4
Caption: in the panel for captured and targeted next‐generation sequencing can be seen in Table **S1**  Click here for additional data file
Genes (38): FGFR1, FGFR2, FGFR3, FGG, FH, FKRP, FKTN, FLCN, FLG, FLNA, FOXC1, FOXN1, FOXP3, FRAS1, FREM2, FUCA1, FXN, G6PC3, G6PD, SLC35D1, SLC37A4, SLC3A1, SLC4A11, SLC6A8, SLC9A6, SMN1, SMPD1, SNAP29, SOD1, SOX10, SP110, ST3GAL5, STRA6, STXBP1, SUCLG1, SUOX, TBCE, TBXT

Column: MGG3-8-e1105-s001.docx-0-GAA
Caption: in the panel for captured and targeted next‐generation sequencing can be seen in Table **S1**  Click here for additional data file
Genes (39): GALC, GALT, GATA1, GBA1, GBE1, GCDH, GCH1, GCSH, GDF6, GFM1, GJA1, GJB2, GJB3, GJC2, GLA, GLB1, GLDC, GLE1, GLI3, TCAP, TCIRG1, TFR2, TGM1, TH, THPO, TIMM8A, TK2, TMEM67, TNFRSF11B, TNNT1, TPP1, TREX1, TRIM32, TRIM37, TSC1, TSC2, TSEN54, TSFM, TSHB

Column: MGG3-8-e1105-s001.docx-0-GNE
Caption: in the panel for captured and targeted next‐generation sequencing can be seen in Table **S1**  Click here for additional data file
Genes (38): ADGRV1, GNPTAB, GNS, GRHPR, GSS, GTF2H5, GUSB, HADH, HADHA, HADHB, HAMP, HBA1, HBA2, HBB, HESX1, HEXA, HEXB, HFE, NPSR1, TSPYL1, TTN, TTPA, UBA1, UBR1, UQCRB, UROS, USH1C, USH1G, USH2A, VANGL1, VDR, VLDLR, VPS13B, VPS33B, WAS, WNT10A, WNT3, WNT7A

Column: MGG3-8-e1105-s001.docx-0-HFE2
Caption: in the panel for captured and targeted next‐generation sequencing can be seen in Table **S1**  Click here for additional data file
Genes (23): ELP1, HGD, HGSNAT, HIBCH, HMGA2, HPRT1, HSD17B10, HSD17B4, HSPG2, HUWE1, HYLS1, IDUA, IGBP1, IGF1, IGHMBP2, IKBKG, IL2RG, INSR, WT1, XPA, ZIC3, ZMPSTE24, ZNF469
